Source: Rummagene, which extracts columns of genes from supplementary tables. Genes are given as human symbols even where the study used another organism, and not in the table's order.

Genes (10): ALDH18A1, CBS, COL1A2, COL3A1, LUM, MTHFD2, OGN, PHGDH, POSTN, SOD2
Column: 10528_2022_Article_10254.nxml--Name
Caption: genes have the highest interaction compared to other genes identified as hub genes (Table **7**)  Top 10 in network string-cytoscape input.txt ranked by Degree methodSOD2CBSPOSTNALDH18A1MTHFD2COL1A2COL3A1LUMOGNPHGDH

Paper: PMC9281188
